Paper: PMC10558466 (part 2 of 2)
Source: Rummagene, which extracts columns of genes from supplementary tables. Genes are given as human symbols even where the study used another organism, and not in the table's order.

Column: 41598_2023_44174_MOESM7_ESM.xlsx-Table_S7-Table_S7_Differentially_expressed_genes_between_MALAT1_high_vs_low_categories_in_IGHV_subtypes_of_CLL_1_adj_pval_0_05
Caption: (M-CLL) and 65 genes (U-CLL) were found with significant differences in expression (Supplementary Fig. **S7**)  Supplementary Table S7
Genes (32): CD83, RGS1, CDKN1A, PF4, KLF10, NR4A2, SLC2A3, FOS, DUSP1, ATF3, GADD45B, PPP1R15A, JUN, DNAJB1, CLU, CCL3, MAP4K4, FOSB, CD69, KLF6, MYL9, CXCL8, DUSP10, SH3BGRL2, PLK2, NR4A1, EGR1, DUSP5, CLC, PPBP, CKS2, HSPA1B

Column: 41598_2023_44174_MOESM7_ESM.xlsx-Table_S7-Unnamed_8
Caption: (M-CLL) and 65 genes (U-CLL) were found with significant differences in expression (Supplementary Fig. **S7**)  Supplementary Table S7
Genes (55): NRGN, JUN, FOSB, ATF3, DUSP8, CXCL8, KLF10, MYADM, NR4A2, PTPN6, UTS2, PPP1R15A, PLK2, GADD45B, NR4A3, SELL, IL6ST, DUSP10, FOS, RGCC, LTB, LZTS3, RGS2, CHI3L2, TSPAN13, IL1B, PPBP, CABLES1, CD68, SIGLEC6, CLU, PNMA2, CD69, DUSP1, ETV5, CLMB, CLC, PRDX2, ZFY, IL7R, SERPINB9, PF4, CPNE5, ANXA4, DDI2, RAPGEF5, TAMALIN, IGLL5, DUSP4, RASGEF1B, RNASE6, TNF, EGR1, SPARC, RGS1

Column: 41598_2023_44174_MOESM5_ESM.xlsx-Table_S5-Unnamed_1
Caption: had been previously related to progression of the cell cycle as NDEL1, PAFAH1B1 and PD**S5**  Supplementary Table S5
Genes (124): CLIP1, PPP2CA, GSK3B, TNPO1, LIN54, RPA3, SPAST, MNAT1, PSME3, LMNA, KIF2A, PPP2R2A, PSMD14, MCM4, PCNA, PSMA1, DNA2, PPP1R12A, PDS5A, PSMB2, PPP1CC, CABLES1, NDEL1, LMNB1, MZT1, KMT5A, PDS5B, ORC4, PPP2R1A, PAFAH1B1, BLZF1, CDC23, KIF23, RAB2A, SMC1A, BUB1, STAG1, TUBGCP3, SMC4, CENPF, PPP1CB, NEDD1, NUP93, PPP2R5E, NUP160, PPP2R1B, CNEP1R1, RPA4, DYRK1A, CHMP2B, SGO1, CCNB1, CEP76, BTRC, LEMD3, ORC5, HSP90AB1, SET, FBXO5, PSMA6, NUP35, PSMD12, ESCO1, NUP58, PLK4, WAPL, FBXW11, E2F6, GMNN, CDK1, DYNC1LI1, NDE1, RANBP2, DYNC1I2, JAK2, DYNLL1, YWHAG, ARPP19, TFDP2, ANAPC1, CDC25A, NCAPG, NUP50, MAPK1, CENPC, CLASP1, UBE2D1, STAG2, HSP90AA1, SEH1L, RAB8A, RAD21, VRK2, CCP110, CEP135, MAPRE1, NEK7, TUBA1C, XPO1, PSMA3, TUBA1A, ZWILCH, TAOK1, RRM2, PPP2R5B, USO1, CSNK2A2, PPP2R2D, CSNK2A1, TPX2, RAB1A, MCPH1, HAUS2, CHMP3, PSMD11, PPP1R12B, KIF18A, PRIM2, RBL1, CENPE, PPP2CB, PCM1, YWHAE, CEP57

Column: 41598_2023_44174_MOESM5_ESM.xlsx-Table_S5-Unnamed_2
Caption: had been previously related to progression of the cell cycle as NDEL1, PAFAH1B1 and PD**S5**  Supplementary Table S5
Genes (49): CENPF, BUB1, XPO1, PPP2R5B, PSMA3, SEH1L, DYNLL1, PPP2CA, PSMA1, KIF18A, CDC23, RAD21, PPP2R1B, NDEL1, PAFAH1B1, SMC1A, TUBA1A, PSMD11, PPP1CC, CLIP1, TAOK1, SGO1, PDS5B, PDS5A, STAG2, UBE2D1, NDE1, DYNC1LI1, ANAPC1, PPP2R5E, PSMD12, PSMB2, WAPL, PSMA6, PPP2CB, PSMD14, STAG1, DYNC1I2, CENPE, NUP160, CLASP1, PSME3, KIF2A, CENPC, MAPRE1, RANBP2, TUBA1C, PPP2R1A, ZWILCH

Column: 41598_2023_44174_MOESM5_ESM.xlsx-Table_S5-Unnamed_3
Caption: had been previously related to progression of the cell cycle as NDEL1, PAFAH1B1 and PD**S5**  Supplementary Table S5
Genes (32): KIF2A, PPP2R1B, PPP2CB, CLASP1, RANBP2, DYNC1I2, PAFAH1B1, PPP2R1A, DYNLL1, CENPC, NDEL1, NDE1, SEH1L, KIF18A, BUB1, PPP2R5B, CENPE, CDC23, CENPF, XPO1, MAPRE1, NUP160, UBE2D1, PPP2R5E, PPP2CA, CLIP1, ZWILCH, TAOK1, DYNC1LI1, ANAPC1, PPP1CC, SGO1

Column: 41598_2023_44174_MOESM5_ESM.xlsx-Table_S5-Unnamed_4
Caption: had been previously related to progression of the cell cycle as NDEL1, PAFAH1B1 and PD**S5**  Supplementary Table S5
Genes (62): RNF168, DNA2, PPP2R5B, HUS1, MDM2, PPP2CB, RBBP8, PSMD11, ORC5, MAPRE1, YWHAZ, CENPE, PSMA6, PSMA1, KIF18A, PAFAH1B1, UBE2D1, PSMA3, YWHAQ, YWHAE, CDC25A, PSMD14, DYNC1LI1, PPP1CC, YWHAG, CDK1, EXO1, ATR, DYNLL1, RPA3, NDE1, PPP2R1B, PSME3, CDC23, ZWILCH, ORC4, MCM4, ANAPC1, RANBP2, PSMD12, SEH1L, MDM4, CLIP1, PPP2R1A, BLM, XPO1, PSMB2, TAOK1, CLASP1, PPP2R5E, CLSPN, CENPF, CCNB1, DYNC1I2, KIF2A, CENPC, BUB1, NDEL1, PPP2CA, UIMC1, NUP160, SGO1

Column: 41598_2023_44174_MOESM5_ESM.xlsx-Table_S5-Unnamed_7
Caption: had been previously related to progression of the cell cycle as NDEL1, PAFAH1B1 and PD**S5**  Supplementary Table S5
Genes (92): YWHAE, GADD45A, MDM4, CDK13, YWHAQ, SGK1, TXNRD1, RICTOR, GSR, TCEA1, CDK1, TAF9, BTG2, HIPK1, KAT6A, POLR2A, PPP2CA, DNA2, RRAGC, TAF2, BNIP3L, CCNK, YWHAG, FOS, GTF2F2, USP7, GTF2H1, HDAC2, NDRG1, CNOT2, JUN, SUPT4H1, PCNA, LAMTOR3, SETD9, AGO3, TPX2, TFDP2, CCNG1, CSNK2A2, MNAT1, RRM2B, CCNT1, PRKAG1, TXN, MLH1, TIGAR, RPA3, AGO2, PRMT5, IGFBP3, ATR, RBBP8, EXO1, MDM2, APAF1, CNOT7, PMAIP1, GATAD2B, HUS1, TP53BP2, RBL1, SLC38A9, E2F8, CSNK2A1, PPP2CB, ATF2, BCL6, CHM, TAF13, LRPPRC, PPP2R1A, TAF5, BLM, RHEB, PLK2, JMY, CCNB1, PPP2R1B, POLR2K, YWHAZ, TAF1L, CCNT2, CYCS, TAF4B, KMT5A, PTEN, GLS, RNF34, TAF15, POLR2D, RGCC

Column: 41598_2023_44174_MOESM5_ESM.xlsx-Table_S5-Unnamed_10
Caption: had been previously related to progression of the cell cycle as NDEL1, PAFAH1B1 and PD**S5**  Supplementary Table S5
Genes (69): PAK2, PSMD14, RASGRF2, PSMD11, EPGN, IL2RA, MAPK6, PIK3R1, RANBP9, PPP2R1B, CDC42, AGO3, PPP2R5E, FRS2, PRKACB, SOS1, DUSP2, LAMTOR3, IL5, PSMA3, IQGAP1, JUN, PPP2CB, PPP1CC, NRG1, DUSP10, PPP1CB, PAQR3, DUSP4, CALM2, NRAS, PPP2R1A, RAP1A, AGO2, DUSP5, PIK3CB, APBB1IP, JAK2, DUSP6, PSMD12, DNAJB1, EREG, MAPK1, BRAF, CALM1, AREG, HBEGF, PSME3, NCOA3, PSMA6, DLG2, IRS2, MAP2K1, RAP1B, CDK1, PRKCQ, DUSP1, KRAS, PDGFB, PTPN11, SHOC2, DAB2IP, PSMB2, PPP2R5B, PPP2CA, LYPLA1, XPO1, CDC42EP3, PSMA1

Column: 41598_2023_44174_MOESM5_ESM.xlsx-Table_S5-Unnamed_12
Caption: had been previously related to progression of the cell cycle as NDEL1, PAFAH1B1 and PD**S5**  Supplementary Table S5
Genes (23): NRG1, CREB1, FRS2, CD28, EREG, HBEGF, CHUK, IRS2, EPGN, PDGFB, GAB1, RICTOR, PTPN11, PTEN, GSK3B, PIK3CB, MDM2, PIK3R1, GAB2, STRN, AREG, TRAT1, NR4A1

Column: 41598_2023_44174_MOESM5_ESM.xlsx-Table_S5-Unnamed_15
Caption: had been previously related to progression of the cell cycle as NDEL1, PAFAH1B1 and PD**S5**  Supplementary Table S5
Genes (43): G6PD, CASP2, CDK9, L3MBTL1, MDC1, RABGGTA, EHMT2, NELFCD, ERCC3, STK11, COX8A, RPS27A, MLST8, POLR2C, NOC2L, SURF1, COX4I1, GTF2H4, PIN1, AKT2, PML, PIDD1, CSNK2B, MOV10, DAXX, LAMTOR1, TAF10, POLR2J, LAMTOR4, MAPK11, TMEM219, MBD3, RAD17, LAMTOR2, NELFB, NELFE, RAD9A, AKT1, CNOT3, E2F4, PRELID1, COX5B, SSRP1

Column: 41598_2023_44174_MOESM5_ESM.xlsx-Table_S5-Unnamed_18
Caption: had been previously related to progression of the cell cycle as NDEL1, PAFAH1B1 and PD**S5**  Supplementary Table S5
Genes (9): RAD23A, COPS7B, MCRS1, RPS27A, INO80B, ACTR5, GPS1, COPS6, NFRKB

Column: 41598_2023_44174_MOESM5_ESM.xlsx-Table_S5-Unnamed_21
Caption: had been previously related to progression of the cell cycle as NDEL1, PAFAH1B1 and PD**S5**  Supplementary Table S5
Genes (43): ACD, APBB1, RPS27A, POLD4, NFRKB, PNKP, MPG, PRPF19, ERCC3, MAD2L2, FANCF, RAD17, MUTYH, ISY1-RAB43, MDC1, FAAP20, UBXN1, COPS7B, RAD23A, POLR2C, ERCC1, UVSSA, GPS1, POLR2J, GTF2H4, SIRT6, INO80B, POLM, POLD2, NTHL1, BABAM1, MCRS1, RAD9A, ACTR5, EME2, POLD1, COPS6, ERCC5, POLE3, MBD4, XAB2, PPP4C, UBA7

Column: 41598_2023_44174_MOESM5_ESM.xlsx-Table_S5-Unnamed_24
Caption: had been previously related to progression of the cell cycle as NDEL1, PAFAH1B1 and PD**S5**  Supplementary Table S5
Genes (12): RPS27A, RACK1, FADD, SPPL2B, SHARPIN, RBCK1, TRAF2, TRADD, RNF31, USP21, IKBKG, TRAF1

Column: 41598_2023_44174_MOESM5_ESM.xlsx-Table_S5-Unnamed_27
Caption: had been previously related to progression of the cell cycle as NDEL1, PAFAH1B1 and PD**S5**  Supplementary Table S5
Genes (97): PPP1CB, CLASP2, PSME4, HSP90AA1, MZT1, MDM4, NDEL1, DYRK1A, ATR, PPP2CA, PPP2R5E, PPP6R3, DBF4, ANKRD28, PSMD5, TFDP2, PCM1, PSMB2, NUP98, STAG2, RAB1A, CDC27, CABLES1, CEP70, SEH1L, RAD21, ORC2, AKAP9, HAUS2, RNF168, NUP155, PSMA1, CSNK2A1, HUS1, PSMD1, NUP153, BLM, PPP2R2D, YWHAQ, VRK2, CEP135, PSMD12, NUP58, TUBA1A, PPP6C, RPA3, YWHAG, PPP2R5C, E2F6, SMC4, CLASP1, POLR2K, E2F5, SMARCA5, NUP35, PDS5A, CEP57, LYN, ATRX, PPP2R2A, YWHAZ, NIPBL, TNPO1, CEP76, WRN, WAPL, MAPRE1, ARPP19, CCNH, PSMA3, CSNK2A2, STAG1, CHMP2B, CNEP1R1, DYNC1LI1, PSMD11, XPO1, PHLDA1, JAK2, NEK7, MASTL, NUP160, TERF2, MCM6, NUP50, CDKN1A, UBE2D1, POLR2B, NUP188, RANBP2, UBE2E1, NEDD1, CENPC, TUBGCP3, PAFAH1B1, POLR2D, BTRC

Column: 41598_2023_44174_MOESM5_ESM.xlsx-Table_S5-Unnamed_28
Caption: had been previously related to progression of the cell cycle as NDEL1, PAFAH1B1 and PD**S5**  Supplementary Table S5
Genes (80): STAG2, STAG1, DYNC1LI1, RAD21, PSMB2, NUP50, WAPL, CCNH, CNEP1R1, HSP90AA1, CEP135, PPP2R2D, DYRK1A, PSME4, NUP153, MCM6, PSMD12, XPO1, CEP70, TUBA1A, NEK7, JAK2, CEP76, PPP2R2A, RPA3, E2F5, NUP155, NUP160, CDKN1A, CENPC, PSMA3, NUP58, PAFAH1B1, MAPRE1, HAUS2, NUP188, SEH1L, CLASP2, UBE2E1, PSMD1, CHMP2B, PPP2R5E, TFDP2, CSNK2A2, ORC2, CSNK2A1, PCM1, PDS5A, PSMD11, NUP98, NUP35, PSMD5, PPP2R5C, YWHAG, TUBGCP3, PSMA1, NIPBL, PPP1CB, UBE2D1, SMC4, NDEL1, MASTL, PPP2CA, VRK2, LYN, BTRC, NEDD1, RANBP2, DBF4, AKAP9, RAB1A, CABLES1, MZT1, TNPO1, CDC27, PHLDA1, CLASP1, CEP57, ARPP19, E2F6

Column: 41598_2023_44174_MOESM5_ESM.xlsx-Table_S5-Unnamed_29
Caption: had been previously related to progression of the cell cycle as NDEL1, PAFAH1B1 and PD**S5**  Supplementary Table S5
Genes (40): YWHAG, PSMD5, PSMD11, PSMA3, CLASP1, WRN, NDEL1, PSMB2, DYNC1LI1, NUP160, PSMD1, CLASP2, ORC2, PPP2R5E, HUS1, UBE2E1, PPP2R5C, MDM4, CENPC, SEH1L, RNF168, CDC27, NUP98, PSMD12, RPA3, XPO1, YWHAZ, PSMA1, UBE2D1, MCM6, PSME4, CDKN1A, BLM, PPP2CA, RANBP2, PAFAH1B1, ATR, DBF4, YWHAQ, MAPRE1

Column: 41598_2023_44174_MOESM5_ESM.xlsx-Table_S5-Unnamed_30
Caption: had been previously related to progression of the cell cycle as NDEL1, PAFAH1B1 and PD**S5**  Supplementary Table S5
Genes (32): NUP98, NUP160, PPP2R5E, PDS5A, PSMD12, XPO1, PSME4, STAG1, PSMB2, PSMD1, PSMA1, RANBP2, UBE2E1, UBE2D1, PSMA3, CLASP2, WAPL, SEH1L, MAPRE1, DYNC1LI1, PSMD11, NDEL1, RAD21, PAFAH1B1, CENPC, PSMD5, PPP2CA, STAG2, CDC27, PPP2R5C, CLASP1, TUBA1A

Column: 41598_2023_44174_MOESM5_ESM.xlsx-Table_S5-Unnamed_31
Caption: had been previously related to progression of the cell cycle as NDEL1, PAFAH1B1 and PD**S5**  Supplementary Table S5
Genes (18): NUP98, CLASP2, NUP160, SEH1L, XPO1, DYNC1LI1, RANBP2, PPP2CA, UBE2E1, PPP2R5C, CLASP1, CDC27, MAPRE1, NDEL1, PAFAH1B1, PPP2R5E, UBE2D1, CENPC

Column: 41598_2023_44174_MOESM5_ESM.xlsx-Table_S5-Unnamed_34
Caption: had been previously related to progression of the cell cycle as NDEL1, PAFAH1B1 and PD**S5**  Supplementary Table S5
Genes (105): PIAS1, EIF4A3, CCL20, UBE2V1, TRAF3, CSF3, SOD2, CCL3, BCL6, IL6ST, IRS2, TCP1, TAB2, ATF2, MAP2K4, TNFRSF13C, NRAS, HSP90AA1, PAK2, CXCL8, TNFSF9, MCL1, JAK2, PTPN4, DUSP4, HSPA9, ARIH1, LYN, PSMB2, PSMA3, IFNG, CCL3L3, UBE2E1, SEH1L, IFNAR2, RPS6KA5, BTRC, IL1A, PPP2CA, IL10RB, PSMD5, IL1RAP, EIF4E, ABCE1, ADAM17, NUP155, TNFSF15, VEGFA, NUP153, PIK3CB, PTGS2, PTPRJ, SERPINB2, TBK1, IL6, MEF2A, NUP188, CXCL1, STAT3, EIF4G2, PSMD12, NUP58, BRWD1, GAB2, CSF2RA, PSMD11, NUP160, IL1B, PIK3CA, KPNA4, UBE2D1, FOS, PPM1B, CHUK, ANXA1, PDCD4, PELI1, EIF4E3, IFNAR1, RPS6KA3, CASP3, CCL4, PSMA1, ICAM1, EIF4A1, SOS2, PIM1, MAPK8, YWHAZ, IL34, NUP35, NUP50, IL5, CDKN1A, NUP98, IL1RN, CXCL2, KPNA1, CAPZA1, BCL2L11, RANBP2, PSMD1, CXCL10, PSME4, CRLF2

Column: 41598_2023_44174_MOESM5_ESM.xlsx-Table_S5-Unnamed_36
Caption: had been previously related to progression of the cell cycle as NDEL1, PAFAH1B1 and PD**S5**  Supplementary Table S5
Genes (72): IL10RB, HSP90AA1, SOS2, IL6, IL1RAP, MCL1, MEF2A, PTPN4, IRS2, JAK2, PSMA1, CXCL8, PSMD1, IL5, SOD2, ANXA1, CXCL1, PELI1, PAK2, CCL20, PSMD11, PSMB2, BTRC, CCL3L3, PDCD4, ICAM1, SERPINB2, MAPK8, CCL3, CXCL2, IL6ST, IL34, IL1RN, VEGFA, PTGS2, RPS6KA3, CSF3, PSMA3, HSPA9, PSMD5, IFNG, TAB2, CAPZA1, PPP2CA, BRWD1, STAT3, CCL4, PIK3CB, CASP3, TCP1, CDKN1A, UBE2V1, CHUK, YWHAZ, CSF2RA, IL1A, LYN, FOS, PSME4, PSMD12, BCL6, CRLF2, PIK3CA, GAB2, PIM1, TBK1, RPS6KA5, MAP2K4, DUSP4, CXCL10, ATF2, IL1B

Column: 41598_2023_44174_MOESM5_ESM.xlsx-Table_S5-Unnamed_39
Caption: had been previously related to progression of the cell cycle as NDEL1, PAFAH1B1 and PD**S5**  Supplementary Table S5
Genes (45): PRKACG, PSMA3, EREG, IL6ST, CALM1, PPP2CA, RANBP9, PSMD5, RASA2, RAP1A, DUSP5, IL5, PSMB2, PSME4, PPP2R5C, DUSP10, PPP2R5E, PSMD12, CDC42EP3, PSMD11, XPO1, RAPGEF2, PAQR3, DUSP1, PAK2, DUSP2, NRAS, MAPK6, PIK3CB, IL6, DUSP4, PIK3CA, JAK2, SHOC2, PPP1CB, LAMTOR3, NCOA3, TNRC6A, IRS2, CSF2RA, PSMD1, AGO3, HBEGF, PSMA1, BRAF

Column: 41598_2023_44174_MOESM5_ESM.xlsx-Table_S5-Unnamed_42
Caption: had been previously related to progression of the cell cycle as NDEL1, PAFAH1B1 and PD**S5**  Supplementary Table S5
Genes (26): TNRC6A, PSMB2, PSMA1, PSMA3, OTUD3, HDAC2, TNKS, GATAD2B, ATF2, RNF2, RHEB, CSNK2A2, PSMD12, LAMTOR3, WWP2, RCOR1, PSMD11, PHC3, USP7, SUZ12, CSNK2A1, PSME4, TNKS2, PSMD1, AGO3, PSMD5

Column: 41598_2023_44174_MOESM5_ESM.xlsx-Table_S5-Unnamed_45
Caption: had been previously related to progression of the cell cycle as NDEL1, PAFAH1B1 and PD**S5**  Supplementary Table S5
Genes (45): PIP5K1A, CHUK, WWP2, PSMA3, TNKS2, STRN, USP7, HBEGF, RNF2, PSMA1, RCOR1, PIK3CB, TNKS, PDPK1, SUZ12, PHC3, CSNK2A1, PSMD12, PSMB2, PSMD1, LAMTOR3, GAB1, NR4A1, PSME4, HDAC2, RHEB, OTUD3, PSMD11, TNRC6A, PPP2R5C, PPP2CA, PIK3CA, CSNK2A2, AGO3, IER3, CDKN1A, IL1RAP, ATF2, EREG, PPP2R5E, PSMD5, GAB2, GATAD2B, IRS2, RICTOR

Column: 41598_2023_44174_MOESM5_ESM.xlsx-Table_S5-Unnamed_48
Caption: had been previously related to progression of the cell cycle as NDEL1, PAFAH1B1 and PD**S5**  Supplementary Table S5
Genes (44): APEX1, FAN1, XRCC1, BABAM1, PPP5C, RAD51AP1, POLR2L, POLR2E, POLR2J, UBA52, SLX1B, SIRT6, POLD1, PNKP, GPS1, MPG, GTF2H5, POLD4, NTHL1, COPS7B, MUS81, ERCC5, COPS7A, POLR2I, MCRS1, UBA7, RAD9A, TIMELESS, TFPT, FAAP100, POLR2F, SLX1A, MAD2L2, EME2, FAAP20, POLD2, GTF2H4, SMUG1, ALKBH2, PRPF19, CHEK2, UBXN1, INO80E, RAD17

Column: 41598_2023_44174_MOESM5_ESM.xlsx-Table_S5-Unnamed_51
Caption: had been previously related to progression of the cell cycle as NDEL1, PAFAH1B1 and PD**S5**  Supplementary Table S5
Genes (46): LAMTOR4, TMEM219, SURF1, G6PD, POLR2I, LAMTOR1, UBA52, COX6C, PRDX2, PRELID1, PIP4K2B, GTF2H5, LAMTOR2, TSC2, SSRP1, POLR2L, EHMT2, BAX, E2F4, PIN1, PIDD1, NOC2L, CDK5, TFDP1, RAD17, MBD3, TAF6, PRDX5, STK11, RAD9A, DAXX, GTF2H4, CHEK2, AURKB, NLRC4, COX5B, NELFB, COX14, COXFA4, POLR2E, NELFE, POLR2J, MLST8, POLR2F, COX6B1, COX8A
